Source: Rummagene, which extracts columns of genes from supplementary tables. Genes are given as human symbols even where the study used another organism, and not in the table's order.

Genes (57): ADCY3, ARID1B, ATRX, BAZ2B, BCL11A, BRAF, CACNA1I, CAMK2A, CAMK2B, CEP290, CSMD1, CTTNBP2, CUX1, DDX3X, DLGAP2, DPP10, EFR3A, ERBB4, FBXO33, FMR1, GUCY1A2, ITPR1, KAT2B, KMT2A, LRRC1, MARK1, MTF1, NDUFA5, NFIA, NIPBL, PCDH11X, PCDH9, PCDHA2, PCDHA4, PCDHA5, PCDHAC1, PER2, PHF3, PTEN, RB1CC1, RBM27, RNF38, ROBO2, RORA, SCN8A, SHOX, SIK1, SLC12A5, SLC4A10, SLC6A1, SRGAP3, SYNJ1, TSC1, USP45, WDFY3, YES1, ZNF804A
Column: Table_3.docx-0-Gene
Caption: these were among the 909 ASD candidate genes in the SFARI database (Supplementary Table **S3**)  ASD Candidate Genes Targeted by the 11 microRNAs. All autism-associated genes (Simons Foundation database) targeted with high confidence (based on microT-CDS score) by the 11 microRNA classifiers are listed. The strength of the microRNA-gene interaction is listed (Target Score), and if the interaction has been experimentally validated it is noted. Simons Foundation characteristics for each gene are noted, including gene score (strength of autism-association), implication in syndromic forms of autism, and total number of autistic individuals with a known variant in the gene  Click here for additional data file

Paper: PMC6237842
